Gene lists read by software from the paper's tables and supplementary files (Rummagene). Names were converted to human gene symbols, whatever the organism studied; row order is not kept.

Genes (7): POU5F1 MYOCD SRF YAP1 MRTFB EP300 MRTFA
Column: 41592_2023_2036_MOESM4_ESM.xlsx-Supplementary_Figure1-Unnamed_2
Caption: Source data for Supplementary Figs. 1–35

Genes (7): EP300 YAP1 IL1RN MYOCD MRTFA SRF MRTFB
Column: 41592_2023_2036_MOESM4_ESM.xlsx-Supplementary_Figure1-Unnamed_7; 41592_2023_2036_MOESM4_ESM.xlsx-Supplementary_Figure1-Unnamed_29
Caption: Source data for Supplementary Figs. 1–35

Genes (6): SRF YAP1 MYOCD MRTFA MRTFB IL1RN
Column: 41592_2023_2036_MOESM4_ESM.xlsx-Supplementary_Figure1-Unnamed_19
Caption: Source data for Supplementary Figs. 1–35

Genes (7): STAT2 STAT3 STAT4 STAT6 EP300 STAT1 POU5F1
Column: 41592_2023_2036_MOESM4_ESM.xlsx-Supplementary_Figure_5-Unnamed_1
Caption: Source data for Supplementary Figs. 1–35

Genes (7): STAT4 STAT1 STAT3 STAT2 EP300 IL1RN STAT6
Column: 41592_2023_2036_MOESM4_ESM.xlsx-Supplementary_Figure_5-Unnamed_8
Caption: Source data for Supplementary Figs. 1–35

Genes (5): STAT6 STAT1 STAT4 STAT3 STAT2
Column: 41592_2023_2036_MOESM4_ESM.xlsx-Supplementary_Figure_5-Unnamed_14
Caption: Source data for Supplementary Figs. 1–35

Genes (6): STAT1 STAT3 STAT4 STAT6 STAT2 IL1RN
Column: 41592_2023_2036_MOESM4_ESM.xlsx-Supplementary_Figure_5-Unnamed_20; 41592_2023_2036_MOESM4_ESM.xlsx-Supplementary_Figure_5-Unnamed_32
Caption: Source data for Supplementary Figs. 1–35

Genes (6): STAT1 STAT4 STAT3 STAT2 STAT6 EP300
Column: 41592_2023_2036_MOESM4_ESM.xlsx-Supplementary_Figure_5-Unnamed_26
Caption: Source data for Supplementary Figs. 1–35

Genes (13): HBG1 CD34 KDM2B SBNO2 ASCL1 RAB19 HGF ERBB2 TTN CARD9 IL1RN ACE2 SPARC
Column: 41592_2023_2036_MOESM4_ESM.xlsx-Supplementary_Figure_26-Unnamed_5
Caption: Source data for Supplementary Figs. 1–35

Genes (9): CARD9 KDM2B CD34 HGF HBG1 SBNO2 SPARC RAB19 ACE2
Column: 41592_2023_2036_MOESM5_ESM.xlsx-Figure_1-Figure_1d
Caption: **Source data**  Source data for main text Fig. 1

Genes (15): HBG1 TRAT1 SOCS1 POU5F1 CD34 TBX5 IL1B ASCL1 ZFP42 IL1R2 IL1RN CARD9 LELP1 SBNO2 TTN
Column: 41592_2023_2036_MOESM8_ESM.xlsx-Figure_4-Figure_4a
Caption: **Source data**  Source data for main text Fig. 4

Paper: PMC10630135
